Paper: PMC10618683
Source: Rummagene, which extracts columns of genes from supplementary tables. Genes are given as human symbols even where the study used another organism, and not in the table's order.

Column: Table_11.XLSX-gene-ABTB1
Caption: Click here for additional data file
Genes (58): ACTN1, ADGRG3, ARAP3, ARID3A, BEST1, CANT1, CRISPLD2, CSF3R, CSNK1D, CXCL16, CXCR1, CXCR2, DAPK2, DENND3, DHX34, DOCK5, DYSF, EXTL3, FAM53C, FCGRT, FLOT2, FRAT1, HLX, ICAM3, ITGAX, ITPRIP, KLHL21, MBD6, MIDN, MSRB1, NADK, NCF4, NLRP12, NLRX1, NUAK2, PCNX1, PFKFB4, PHC2, PILRA, PLPPR2, RASGRP4, RHOG, RNF24, SLC11A1, SLC43A2, SLC45A4, SLCO3A1, SORL1, STAT3, TALDO1, TIMP2, TLE3, TNFRSF1A, TYROBP, UBTD1, WWC3, XKR8, ZNF467

Column: Table_11.XLSX-药物预测-search_term; Table_11.XLSX-药物预测-match_term; Table_11.XLSX-药物预测-gene
Caption: Click here for additional data file
Genes (10): CRISPLD2, CSF3R, CSNK1D, CXCR1, CXCR2, ICAM3, NCF4, STAT3, TLE3, TNFRSF1A

Column: Table_5.XLSX-pvalsig_0_05-gene; Table_2.XLSX-P_0_05-gene; Table_2.XLSX-P_0_05-gene_1; Table_1.XLSX-铜基因在基因组上的位置-Gene
Caption: Click here for additional data file
Genes (12): ATP7B, CDKN2A, DLAT, DLD, FDX1, GLS, LIAS, LIPT1, MTF1, PDHA1, PDHB, SLC31A1

Column: Table_10.XLSX-核心基因-ABTB1
Caption: Click here for additional data file
Genes (67): ACTN1, ADGRG3, ARAP3, ARID3A, BCL3, BEST1, CANT1, CRISPLD2, CSF3R, CSNK1D, CXCL16, CXCR2, DAPK2, DENND3, DHX34, DOCK5, DYSF, EXTL3, FAM53C, FCGRT, FLOT2, FRAT1, HLX, ICAM3, ITGAX, ITPRIP, JUNB, KLHL21, LRG1, MBD6, MIDN, MSRB1, NADK, NCF4, NLRP12, NLRX1, NUAK2, PCNX1, PDLIM7, PFKFB4, PHC2, PILRA, PLPPR2, RASGRP4, REPS2, RHOG, RNF24, ROPN1L, SLC11A1, SLC43A2, SLC45A4, SLCO3A1, SORL1, STAT3, TALDO1, THOC5, TIMP2, TLE3, TNFRSF1A, TPD52L2, TREML2, TYROBP, UBTD1, WWC3, XKR8, ZDHHC18, ZNF467

Column: Table_3.XLSX-系数-gene; Table_3.XLSX-单个基因AUC-实验组; Table_3.XLSX-单个基因AUC-验证组
Caption: Click here for additional data file
Genes (5): CDKN2A, DLD, FDX1, PDHA1, PDHB

Column: Table_9.XLSX-筛选后的黄色模块_MM_0_8和GS_0_5-probes
Caption: Click here for additional data file
Genes (68): ABTB1, ACTN1, ADGRG3, ARAP3, ARID3A, BCL3, BEST1, CANT1, CRISPLD2, CSF3R, CSNK1D, CXCL16, CXCR2, DAPK2, DENND3, DHX34, DOCK5, DYSF, EXTL3, FAM53C, FCGRT, FLOT2, FRAT1, HLX, ICAM3, ITGAX, ITPRIP, JUNB, KLHL21, LRG1, MBD6, MIDN, MSRB1, NADK, NCF4, NLRP12, NLRX1, NUAK2, PCNX1, PDLIM7, PFKFB4, PHC2, PILRA, PLPPR2, RASGRP4, REPS2, RHOG, RNF24, ROPN1L, SLC11A1, SLC43A2, SLC45A4, SLCO3A1, SORL1, STAT3, TALDO1, THOC5, TIMP2, TLE3, TNFRSF1A, TPD52L2, TREML2, TYROBP, UBTD1, WWC3, XKR8, ZDHHC18, ZNF467

Column: Table_1.XLSX-铜死亡相关基因-FDX1
Caption: The original contributions presented in the study are included in the article/**Supplementary material**  Click here for additional data file
Genes (11): ATP7B, CDKN2A, DLAT, DLD, GLS, LIAS, LIPT1, MTF1, PDHA1, PDHB, SLC31A1

Column: Table_12.XLSX-系数-gene; Table_12.XLSX-单个基因AUC-实验组; Table_12.XLSX-单个基因AUC-验证组
Caption: Click here for additional data file
Genes (9): ATP7B, DLD, GLS, LIAS, LIPT1, MTF1, PDHA1, PDHB, SLC31A1
